Paper: PMC12487352
Source: Rummagene, which extracts columns of genes from supplementary tables. Genes are given as human symbols even where the study used another organism, and not in the table's order.

Column: 12987_2025_709_MOESM1_ESM.pdf-3-EIF4A2
Genes (12): TPR S100A13 ANXA1 AGL MSN CLTC ID1 FLG2 RPL10A RPS3A RPS27L TGM2

Column: 12987_2025_709_MOESM1_ESM.pdf-7-SF1
Genes (43): CEP170 CDK17 ZC3HAV1 RPS3 DNM2 RPS19 H2BC12 NUP153 TUBG1 MAOA MAPK3 RPS11 QKI IQSEC1 SUN2 MAP4 PLOD2 CLTC DDX47 RPS14 RPL12 MRPS34 IQCB1 SMTN CTPS1 ECT2 NAMPT BAG2 COPB2 RPL7 UGDH DDX39B RICTOR ACSL4 RBBP4 HNRNPA1 ADRM1 RPL24 RPS5 RPS25 YES1 HSPB1 COX6C

Column: 12987_2025_709_MOESM1_ESM.pdf-9-Alternate
Genes (47): SYNE2 DIDO1 ITPR3 CAVIN1 SVIL SF3B2 POP1 OSBPL3 HNRNPK CAVIN2 CORO1C UBR5 MICAL1 CAND1 NCOR2 GOLGA3 RPL4 TOPBP1 DDX24 PRPF3 CYFIP1 KIF23 FMNL1 PPP1R18 CDC5L TRIP12 SAMD1 RNF213 PARP14 RIOX1 WFS1 DYNC1H1 ID1 ANLN AKAP12 LIMA1 PPFIBP1 RRP15 ELOA SBF1 CCDC88C DOCK7 SPTAN1 FASN NUSAP1 HECTD1 MYOF

Column: 12987_2025_709_MOESM1_ESM.pdf-24-MYO5A
Genes (44): ANLN IQSEC1 SBF1 MTHFD1 DDX5 TBC1D1 KIF5B RIOX1 SLC25A6 ARHGEF2 MICAL1 MCM3 GOLGA2 DDX17 CDC42 MYLK PPP1R18 NHSL3 POLDIP3 SLC25A3 HSPA1B DCAF6 SPTBN1 DYNC1H1 ATP5F1C CKAP4 ELOA OSBPL3 CEP131 MAPK1 LIMA1 RBM14 AKAP12 TOPBP1 CDC73 SAMD1 RRP15 UBR4 ARHGAP23 GOLGA3 SF3B2 RPS11 UNC13B KIF15
